Gene lists read by software from the paper's tables and supplementary files (Rummagene). Names were converted to human gene symbols, whatever the organism studied; row order is not kept.

Genes (14): ATXN7, CRIM1, DLG1, EPHB4, FKBP8, KDM4C, LDLRAD3, MTCL1, MYO9B, NCEH1, RELL1, TRIO, ZEB1, ZNF292
Column: 41420_2021_712_MOESM4_ESM.xls-circRNAs-Unnamed_1
Caption: cells and compared their expression levels with human immortalized uroepithelium cells (SV-HUC-1) (Supplementary Table **S1**)  Supplementary Table S1

Paper: PMC8608878
